Paper: PMC13671998
Source: Rummagene, which extracts columns of genes from supplementary tables. Genes are given as human symbols even where the study used another organism, and not in the table's order.

Column: Table_1.docx-0-Knowledge_Item
Genes (8): KRT5 KRT3 KRT4 KRT7 KRT10 KRT9 KRT14 KRT1
